Paper: PMC3429351
Gene lists read by software from the paper's tables and supplementary files (Rummagene). Names were converted to human gene symbols, whatever the organism studied; row order is not kept.

Column: v1.xml-Table_1-Gene
Genes (14): BMP8A, CPT1B, EEF1A1, EEF2, EIF2B2, HPGD, PCNA, POLG, POLR2F, SMC2, SMU1, TIE1, USPL1, ZNF583
